Paper: PMC3140559 (part 3 of 3)
Gene lists read by software from the paper's tables and supplementary files (Rummagene). Names were converted to human gene symbols, whatever the organism studied; row order is not kept.

Column: NIHMS301940-supplement-2.xlsx-DEGs_TIV-Unnamed_2
Genes (1727): SLC33A1, PI4KB, CAV1, PHACTR1, PRDM2, SRGAP2, POLR3E, USP16, G0S2, PDGFD, SPON2, NDUFA8, PRF1, CALHM2, ANAPC7, ZNF639, SLC25A20, NDUFAF1, UHRF2, KRAS, PCBP2, USO1, RBM8A, COX17, HPF1, FKBP2, UBE2B, KRI1, TUT4, CDADC1, PSMC3, ARMC1, TMX3, RAB27A, ILF3, ZNHIT1, SYNCRIP, SON, NSD2, ATXN7, TOR3A, KANSL2, HECA, IVNS1ABP, ACAA2, FAHD1, AK2, RBM15, DUSP2, RBM25, PSMB2, VPS26C, TM2D3, TLR5, ZBTB11, HNRNPH3, GCN1, ABRACL, MUL1, MYCBP, ESPN, MON2, GNS, TCAIM, JCHAIN, RMDN1, COMMD1, CLCN3, POP5, CENATAC, WASHC4, FUCA1, ILK, ANKRD11, MED21, MEF2D, GTPBP3, ABCD3, COPE, ZMAT3, HIBCH, ZNF573, MAFK, EPB41L3, LRRFIP1, NFATC2IP, PTBP2, CHD2, NKTR, SLIRP, MFSD8, PARP8, GTF2H5, ASXL2, MCM3, DNAJC16, RPN1, RAB12, AP2A1, GZF1, OTUD1, SMAD4, EIF2B4, SMC4, CNTRL, PSMA3, GOLPH3, USP28, USP36, MAPKAPK3, CD59, FOXJ3, C5AR1, SLC30A6, POLR2H, SPTSSA, SLC25A16, PIGA, JOSD1, FBP1, CYB561D2, GTF2B, SLAMF1, HIGD1A, LPIN1, SHQ1, KIAA1143, PHKB, USB1, NDUFS1, SOCS1, TTF1, ZNF880, ALG5, ZMYM5, TENT4B, OGA, CDC42, CHCHD7, AARSD1, SLC30A5, TIPRL, UBR7, AFTPH, CLPTM1, RPS24, MRPS28, POLR1C, MSI2, ANAPC1, OXR1, PCED1B, CLTC, DCPS, SEL1L, LRCH3, ORC3, NFKBIE, MRPL20, BHLHE40, ZSWIM6, SYK, JMY, LIPA, COPB2, PPTC7, NPAT, ANKRD17, ZXDA, SPOCK2, CNIH4, SH2D1B, LDLRAP1, PGGT1B, MIEN1, HVCN1, MRPL15, MED10, SUB1, THEM4, LMAN1, RPS6KA1, FBXW7, PNISR, STX7, RPE, CDC25B, ACSL5, PGLS, TRAPPC1, JUND, ARID3B, DPEP2, NUDT15, CX3CR1, TPM2, HADH, ABHD13, KLRF1, RABGAP1L, HMG20B, CREBRF, ZNF514, IRAK3, TMEM258, TAF12, FOS, HSPA14, HACD3, TASOR2, AGPS, SNX19, TRIB2, FAM8A1, IL1B, GOLGA5, B3GALT4, PDCD4, YRDC, BET1, TMEM165, HEG1, LUC7L2, RABGGTB, GATAD1, RASSF4, USPL1, SGPL1, INPP4A, TARS1, WDR26, RBM18, SRSF1, RYK, TM2D1, GLT8D1, TCTN2, STMN3, JMJD6, DDRGK1, OSTM1, GTF2H1, TMEM107, SUCLG1, RPN2, SREK1, APBA2, ZNF318, ZCCHC2, TCF7L2, CTDSPL2, NAA38, ZDBF2, DPY30, NGRN, SAR1B, PCNX1, TRAM2, PDIA5, MGME1, POLR3A, FAM120AOS, VPS29, KDELR1, WASL, ANXA4, ACAP1, PHB1, PPM1B, STT3A, PDE4B, BCAT2, BCL2A1, FCER1G, FNIP2, RER1, SEC62, GIMAP8, DENND2D, MBD4, TYMS, DCP1A, PAAF1, COPZ1, LYST, OPN3, TNFRSF17, INPP5B, LARP4B, FBXO9, LPXN, RAB1B, CEP350, SGSM2, MPDU1, ANKZF1, ZMPSTE24, MCCC2, TAPBPL, GIMAP4, PSMD14, MLEC, TMEM41B, EIF1AD, PSMA4, ZBTB10, CNPY2, NDST1, SP100, TMEM87B, B3GNT5, SETD5, ACER3, STK35, ZNF609, NSUN5, RBM6, MRPS14, TTC17, SRM, ZNF746, PRCP, PSMD4, PFDN6, DTD2, VPS41, MLX, PIGP, SUPV3L1, TSLIG1, MED26, SLAMF7, GLIPR1, PRKCZ, REEP5, ZNF207, THBS1, EDEM1, DYNLL1, IKZF5, ORMDL2, MGST2, C1GALT1C1, SGO2, UNKL, BLNK, VIPAS39, SPOPL, PTGDR, CTSA, RHOC, IDH1, ARRB1, TCF7, ACAT1, ASCC3, CBFA2T2, RNF103, CD300A, KLF9, MRPS18A, PDE7A, ZEB2, TFRC, ARIH2, UCP2, SCAF11, RWDD2B, MYDGF, MESD, KIF3B, PPP1R7, TOR1A, BCL3, MERTK, YTHDF1, IFFO1, OSBP, ENTPD1, CYB5B, PIK3AP1, CD53, HFE, TINF2, IL11RA, TRAPPC12, DRG1, C9orf72, PRDX1, UQCRQ, PCGF5, MRPL51, CUX1, FDPS, IGF1R, TFB1M, RLIM, AURKAIP1, P4HB, KDM3A, CRIPT, WIPI1, OAZ2, PLAUR, DYNC1I2, IMMT, OFD1, BLTP2, ATP6V0A2, ARF3, STAT5B, KHDC4, TNFRSF25, HBEGF, BBX, SEL1L3, LY96, FMNL2, MRPS16, SNRK, IFNGR1, TMEM214, VAMP8, C14orf119, IDE, RBM19, ZNF529, ZNF274, M6PR, CYBRD1, ZFYVE27, NIPAL3, STAM2, ZNF512, UBE2K, CEP95, B3GALT6, GZMA, CLCC1, MEA1, PMAIP1, FHIP2A, TIMM13, DDX50, MRPL24, FASTKD3, TMEM59, SETD3, FZD1, SEC24A, VRK3, SAMSN1, BRD7, ECH1, GON7, LYAR, RAPGEF2, SERINC1, STOM, UBE2V2, STX8, DZIP3, YIF1B, SNAPC5, YIPF6, PLPBP, VKORC1L1, COA5, TPST2, IRF2BP2, SCYL2, PHF10, TMEM156, RNASE6, SPTBN1, SLC25A12, ZFP36, ELAVL1, ESCO1, SMURF1, LSM4, SPG7, IDI1, GATD3, RNF10, PNOC, CYTIP, L3MBTL3, ACADM, DIP2B, BCL10, ATG2A, TRUB2, ZNF638, GEMIN7, RAB8A, NOP58, NIPSNAP1, IARS1, DGKA, RACK1, ATP2B1, COA6, MCM7, COQ5, HMOX2, ZNF146, TASOR, HDDC2, DNAAF10, ATXN2, CDC16, CRY1, GMPR2, COPS7A, DYNC1LI2, PDZD8, ZFC3H1, SCOC, KCNS2, DLG1, MNT, AKAP17A, EPRS1, OGT, KLRD1, MTSS1, PSMB5, JARID2, CD6, GORAB, CD79B, MRPL23, CEP15, RGS1, OGDH, TXNDC9, SLK, AGFG1, MITD1, FARSB, GCC1, ANKRD36B, AFF4, TMEM218, PIN4, ACSS1, ZCRB1, WDR46, GADD45B, EEF1A1, TUBD1, H2AZ2, METTL3, PIGU, SLC26A2, MPV17, ABI3, GIMAP6, CRLS1, RAB8B, KLHL14, HAUS3, PURA, NFATC3, GNGT2, VRK2, MTX3, NT5DC1, GMDS, ISG20, ITGB7, CAPRIN1, PFKFB3, GOLGA4, PPIA, IDH2, SELENOK, FAM53C, TRRAP, KRABD5, MRPL35, ZNF281, PPID, ZNF282, RNF5, HNRNPA3, MYCL, ZBTB43, NAAA, ERMP1, COQ2, FAABTP, NAA16, FKBP14, HBP1, MTAP, AKR7A2, GPR18, PABPC1L, KIAA0930, TCF12, BANP, PIDD1, SHMT2, COBLL1, MOAP1, POLR2J2, GPRASP1, ADA, CALCOCO2, PPP1R15B, SNRNP25, ZNF326, PPM1D, TNFRSF21, PCID2, VPS72, ICOS, NSF, SNX27, GNE, CTSC, PSMD10, CYB5A, MEX3C, ACP3, KRIT1, GLCCI1, COPS6, MED16, FIG4, ZNF92, COQ10B, SEC22B, LYN, QSOX2, LXN, SPATS2, KDSR, IL2RA, DNAJB6, RALA, TRIQK, C9orf85, MTDH, TNFRSF13B, HMGB1, CDK13, CYSLTR1, IL10RB, BTG1, CLPTM1L, NDUFB8, STARD3NL, RAB3GAP2, PAPSS1, ALDH9A1, ARF6, EGR1, PIK3C2A, PTER, UBA5, TRAPPC10, UBE4B, YTHDF3, FLAD1, ARF5, MARCHF6, ANKMY2, PILRB, ITPRIP, CORO1A, METTL25, CHD7, YIF1A, FIBP, ZNF25, ENPP4, DEMA1, CALU, ADGRG1, PRKCI, TIPARP, APOBEC3B, DDOST, ZNF14, PGM2, TSC1, SSR3, DPP8, CACUL1, UCHL3, NACC2, HAUS1, CDKN1C, AIDA, PPIB, MGAT2, MRPS12, SEC23B, ZBTB7A, SIGLEC7, TADA3, HINT1, QRICH1, SELENOW, HMCES, PNN, IL27RA, AKAP10, HS2ST1, EEIG1, MTHFD1, KCNE3, DPM3, CDKN1B, GTF2H2, HTATIP2, FUCA2, NDUFV3, CHD1, SEC31B, USP30, FNIP1, THYN1, FEM1C, MRPS18B, WTAP, RGCC, GSAP, IQGAP1, TUBB, SLC16A6, MFF, PAICS, SEC61A1, MRPS6, ARID5A, USP21, OSTF1, MTCH2, CHMP4A, HLA-F, MRPL34, AIFM1, GIMAP1, TMED9, DNAJB11, CCNT2, RCAN1, EXOSC1, RICTOR, RCBTB2, CCDC90B, PTPN1, MRPL30, PPP1R21, SEC23IP, STING1, LDAH, G6PC3, SF3B6, MTIF3, CASP1, ZBTB1, TMEM204, AXIN2, PPP3CB, PURB, PPP2CA, PAQR8, C3AR1, BARD1, ARF4, ARSD, MKKS, DPYSL2, ING4, CTNND1, POU2F2, TIGAR, SUPT20H, ITPKB, CFL2, ANKRD10, UBAP2, VPS45, FEZ2, SLC71A1, FBXO3, PIM3, QRSL1, ERGIC2, HIPK2, ANTXR2, CXCL2, MDN1, ADO, CD244, ETNK1, NAP1L4, CTBP2, NXT2, JAK1, DBI, MAPK1IP1L, UBALD2, PPM1G, BTBD7, C21orf91, PRIMPOL, RNF139, MCTS1, TMEM167A, RHOB, PDCD11, MALSU1, BTG2, SPIN3, ARMH1, SPTY2D1, GPKOW, NGDN, RBM7, LYPLA1, H3-3B, PDIA6, GTF2A2, TMEM50B, FGD4, PSME3, SERPINB6, MS4A6A, RBM33, CYRIA, CCR5, ZKSCAN1, TNIP1, MCM9, EIF3J, SETD1B, CCNL1, PDIA4, NEDD8, PRP4K, GMPPB, CYFIP1, KLHDC2, HERC4, AAK1, KCNK6, BCL6, PGM2L1, SNIP1, PDCD6IP, POP4, MRPS31, HMOX1, COG5, NXT1, GATA3, DBNL, KBTBD2, ZDHHC13, TENT4A, TPM3, C2orf68, DGUOK, HDHD2, AHSA1, KDM2A, ECHDC2, ITPR1, CAPN1, STX6, RAP2A, ALDH3A2, FLI1, CD300LF, GART, MTRF1, PGGHG, FAM3C, ADGRE2, RSRC2, SNX11, GNPDA1, LAMTOR2, DDX21, RAB20, TUFT1, NAIP, UBE2A, CDKN1A, PSMA5, HPS3, LSG1, PHF1, GALNT1, BATF, LST1, SLC25A36, STK38, UBE2L3, ICAM2, ITCH, BTG3, SEMA4D, LATS2, WDR33, IPO8, TMEM185A, NUCLEOLIN, NUB1, RANBP2, HPS5, MRPL37, PPP1R15A, HCST, ALG14, TLR8, PDLIM5, OSER1, CREB3, BAG5, CD160, ETV3, SGK1, CCT3, SFPQ, RALGAPB, H1-3, KRTCAP2, EXOC3, KMT5B, GAPT, C6orf89, CXCR4, SNRPA1, NR4A1, AKAP8, TMX1, CD55, AARS2, C9orf78, PSMD12, MGST3, NPHP3, MLLT3, ESYT1, MID1, NT5C2, AIF1, NUDT22, CHMP2B, MOSPD2, WSB2, BEX2, ARL4A, BLVRA, ATL2, DCAF10, UBE2E2, LPCAT3, GIMAP2, RELL1, FUS, ATP6V1D, KAT6B, FBXL16, ARV1, HYOU1, CREM, NBR1, CHCHD1, NR4A3, CAT, PDHX, ATP1B1, MICU1, LCOR, ILKAP, SENP1, TRD, RRAGA, DNAJB1, PDHB, MGLL, UQCRC2, U2SURP, PNPO, AP1G1, SPRTN, ZNF717, PARP4, IL6ST, DCAF16, RDH11, COPA, TMBIM4, NELFCD, OSBPL11, SETDB2, OGFOD1, CREBZF, TMEM126B, ATF3, WIPI2, VDAC1, PTX3, CHURC1, NDUFC1, PUDP, MAPK8, PHF3, ADAP2, DDX51, BANF1, TPD52, DDX52, CIRBP, PER1, GPBAR1, GNPAT, PRAM1, JMJD1C, GPALPP1, C11orf24, PAPOLA, TNFAIP3, MAP3K7, POLR3K, FTH1, LRP10, CTNNB1, POU2AF1, FBXO33, SYNRG, TK2, SASH1, MED13, RBM14, METTL5, EPG5, CD300C, CLK2, RAB11FIP2, SNRNP200, CBL, EPS8, SLC8A1, MRPS11, SDHAF2, MS4A1, HENMT1, TMT1A, SP3, MAP3K8, EIF2AK3, DUSP1, CREBL2, UPF3A, RRAS, POLR1H, PTGER4, CCNL2, ITM2C, PCNP, PRSS23, CLK4, RHOH, CLDND1, NMRK1, ASH2L, OSTC, EIF2S1, EBNA1BP2, TSEN54, QKI, MRPL19, AKT2, YPEL5, MTMR4, METRNL, ZNF692, VMA22, SEC31A, BSG, DHPS, FKBP1A, FEM1B, PABPC1, GGH, SEC11C, DLEC1, LUC7L, NDUFAF3, ZSCAN25, YES1, CNOT6, MRPS18C, UBASH3A, NOL11, BCLAF1, MAD2L1BP, ZNF506, ARMC8, FKBP11, SORL1, PLK3, DICER1, RELT, PDE4D, ORMDL1, CCR2, NLRP3, HNRNPM, CTSL, TIMM8B, LENG8, AP2B1, SKA2, RIPK2, EGR3, HNRNPD, STYX, DAPK1, DISC1, PLA2G6, REXO2, TRIB1, JADE1, CSRNP1, CXCL8, IPO9, MTMR11, MTCH1, KAT7, HDLBP, APOBEC3G, RBM41, RPS27L, CDK12, SORT1, CLN5, WDR48, RNF20, SLC25A28, SCAMP1, CD83, CALML4, ZNF655, MRPS7, NMRAL1, SGTB, SIK1, AKR1C3, VPS8, ME2, ICMT, YTHDC1, RASGEF1B, TMCO1, ZNF350, PBX4, PPP1R3E, GSPT1, ANAPC13, UBE2G1, TMX2, COA4, ERLEC1, TMC6, CCT5, RBBP6, HMGN4, KCNK3, GPN3, P2RX5, CSTF3, PRIM1, MSL2, DUSP5, CCDC59, LONRF1, CBX3, MPHOSPH9, VTI1B, MED23, ICAM1, SLC35E2B, AP1S2, PDZD11, NSL1, ADK, DOK2, MARCHF1, GPR183, MILR1, CD27, PSME3IP1, FBH1, CHMP1B, MEGF6, APAF1, TSC22D2, U2AF1, SRPRB, PPP2R2A, USF3, ST6GAL1, SPTAN1, RAB7A, CORO1C, AP2S1, TIPE2, MAT2B, PPM1A, SPIDR, ENTPD4, PMVK, GNL1, CD86, RRP1B, CPEB2, CLIC3, TRIM27, ARL4C, SAT1, DNAJC8, RPL10, SP1, NUDT5, ETF1, SOX6, CHORDC1, MRI1, NAMPT, UQCC3, RBSN, SAR1A, HEXA, HCAR3, GOT1, NCAM1, PTPRE, POLR2L, ARHGAP18, PCNA, VCPKMT, EIF2B3, ADSL, MARK2, CHST2, NUP37, HNMT, HPS4, ARNT, ARF1, PPP6R3, PCMT1, CUTC, SPTLC2, CDK17, AARS1, UBE4A, PRPSAP1, STK39, RAB10, SLCO3A1, HERC3, LILRB2, WASHC3, RPA3, GRAP, FCRL5, UBAP2L, NVL, MAD1L1, CDR2, SLC30A7, EIF3B, SPOP, NIT1, PLAC8, HSD17B4, BICD2, ZNF641, MFNG, BRCC3, CNOT1, DDX24, MCL1, VPS35, SENP3, FKBP15, USP42, MTIF2, DNAJC1, MAP4K1, TRAF6, LY86, GPATCH1, MPHOSPH8, CD38, OSM, INSIG1, GLRX, MRPL18, CD36, TGIF1, MPLKIP, TMEM223, MAFF, L3MBTL2, G3BP1, RPS27A, IL6R, SERTAD1, WHAMM, CDK2AP1, TBCE, OSBPL10, TENT5A, C1orf56, MTF2, FAHD2A, CAP1, PTPRCAP, AREG, RPAIN, FAM32A, MRPL36, CYLD, TOMM5, NUP153, OCIAD1, RAB3GAP1, PRDX4, NUP58, INIP, VEGFA, CPSF2, YIPF1, USP15, AQP3, NDUFB3, TPI1, RAI1, RPA2, SF3A1, SLC6A6, ENC1, ASXL1, CASP6, NDOR1, CWC25, PSEN1, EXOC8, PREB, CLK1, PSMC2, TRA2A, C1orf52, APEH, TRAPPC3, EEA1, KDELR2, SPCS3, MTNAP1, PTGS2, SDF2L1, HAX1, EFCAB14, HSF2, SSBP1, PPP3CA, ZCCHC17, MAPK1, MED30, PWWP2B, LFNG, ATP6V1B2, TXNDC15, GALM, FAM120B, FAM117B, CASP2, MRTO4, METTL8, SLC9D1, ZNF267, HABP4, SNX13, SIVA1, EAF2, SRSF3, RNF19A, RAD17, S100PBP, TBXAS1, TRPS1, KIZ, VAMP1, MDH1, COX18, COPS5, BMPR2, ZNF703, GTF3C6, TSPYL1, VAPA, PLPP5, EIF3M, SERTAD3, MS4A4A, CLEC2B, PYCR2, SAMM50, NNT, UBN2, LAIR1, C11orf71, PPA2, SLAMF6, ANXA6, INTS6, HSBP1, NBPF1, SIRPG, RAP2C, PDP1, ELF2, SUPT4H1, PLRG1, ADAM19, IFRD1, TIMP1, RCAN3, TMPO, ELP5, IFI16, HDDC3, MAN1A1, KBTBD8, SLC25A30, MRPL41, TERF2, FGFR1, STAM, MTMR6, ZBTB33, KLHL27, PRMT2IP, SFI1, TTC9C, MDM4, ZBED11, LACC1, PDE6D, RAB11FIP4, GOLGA8A, BCOR, ATP8B2, FAR1, UBXN8, HNRNPC, EMSY, SLC7A7, COMMD8, NR4A2, HIF1A, AP3M2, GALC, ZNF585B, LRRC8D, ARFIP1, JAGN1, PSMD1, ELF1, GMEB2, SLC43A3, STYXL1, TFCP2, FASTKD1, RBM38, COPG1, UGGT1, ZRANB1, MS4A7, ASH1L, RNF14, AP3B1, ZFAND5, IKBKB, GLB1, UBE2J1, RABAC1, ZWINT, ZNF644, PRKAR1A, RNF34, SOCS3, CXCL16, LSM10, GPAA1, SYTL3, HIRIP3, NEK7, HINT2, KLHL15, UQCR10, FBXL3, ATF6, RUNX2, NDEL1, ELK4, TTC1, KDM7A, ADGRE1, TSNAX, HBS1L, SAMD8, KLF11, HNRNPA1, WDR20, ATP6V0E1, RGS2, SSR1, TRIM69, PAK1, KLHL20, SIAH1, SLC25A11, TXN2, DECR1, ZFAND6, ZBTB5, ZMYM6, CST7, TLE3, EXOC5, SDHC, ACTR1A, HERPUD1, TRIM52, RNF216, POC5, KDM1B, UQCC2, ELP3, FOSL2, HM13, EIF1, PCLAF, BMAL1, CCDC126, USP45, COX4I1, ECE1, HAVCR2, XPR1, IGFBP7, SLC35A5, PPP1CA, MRM2, NOL4L, CNOT2, SLC35B3, ZBTB25, ZNF430, RORA, PPP2CB, CWC27, SLC25A46, MED6, IGL, SRP54, GPATCH2L, TXNDC17, PTP4A1, PRMT1, TRAF5, IPO7, NMT1, EIF5, RRM2, MIB1, MAFB, CFAP298, CSRP1, MSS51, ECHDC1, RPRD1B, CAMK2G, ATP2B4, JUNB, FBXW11, SERTAD2, LMAN2, PPP2R5C, PECAM1, ZC3H12A, LTA4H, C11orf58, CD79A, CERT1, USP48, TSLIG2, RNASE2, HSP90B1, ATG16L1, TRIM13, SRSF10, CSTB, NLRC4, CKLF, MRPS33, COX15, RBM39, NUP43, NFE2L2, PBRM1, NDUFB7, SLC44A1, MYLIP, ALG8, POLR1D, ANG, BKGD, DNAJC7, SLC2A3, CSF1R, LRIG2, EDEM3, ATXN1L, KLF4, PIK3IP1, MANF, NUDT9, NDUFAF5, TAOK1, DDIT3, FOSB, PRKDC, PIGF, PPP1R16B, IER3IP1, NAA20, ARL5A, FASTKD2, GGNBP2, EDF1, SDAD1, TSPYL2, ATP6V1C1, C1orf162, CDK4, PELI1, MTMR12, ATG7, CDC14A, CREB3L2, TBC1D14, CXorf65, RPRD1A, DYNLL2, DDX47, PDHA1, PRDM15, USP3, ZBTB21, SELPLG, NAGA, SDE2, RAD23B, TIMMDC1, NDUFB5, RAB18, SNAPIN, HIKESHI, UXS1, CLTA, NFIL3, EGR2, TRIM73, AHCYL1, RBM5, ATIC, PTS, TAF11, KRCC1, PMS1, COA3, SFT2D1, NLRP1, UTRN, GRSF1, TMEM260, BID, RNF138, MED17, SNX5, ZEB1, NCOA3, CCDC186, CALHM6, THBD, FCMR, DNAJB9, NUP210, IP6K2, DPP3, TBC1D1, BCAT1, COMMD3, LRIF1, NECAP1, PTPRJ, ZNF512B, CDK11A, CBX1, ZFX, ZC3HAV1, QSOX1, HERC2

Column: NIHMS301940-supplement-10.xlsx-DAMIP_signatures-Unnamed_1; NIHMS301940-supplement-10.xlsx-of_appearances-Unnamed_1
Genes (23): PYCARD, PDIA6, LILRB2, ERLEC1, ANPEP, LILRA6, TNFRSF17, LST1, LILRA1, GGH, SLAMF7, CFD, APOBEC3B, LILRB1, HSP90B1, HSPA6, TXNDC5, HYOU1, CLPTM1L, SIGLEC7, NLRP12, MANF, LILRA3

Column: NIHMS301940-supplement-6.xlsx-HAI_correlated-Unnamed_2
Genes (1165): MLLT3, AIMP1, GIGYF2, STX6, SIGLEC5, LILRB3, NUCKS1, CEP57, CALM1, AGO4, IFT80, SIRPA, RASSF2, CD4, PPP4R3A, TAF9B, PIGL, TFAM, TMEM179B, CBX5, KCNMB1, RGCC, PSPC1, KLHL28, ZYX, TCIRG1, BACH2, EHBP1, MYLIP, AIMP2, MLLT10, BAX, TGFBR2, YRDC, CFAP68, ZNF331, DCAF7, AK3, ADAM28, FBXL3, GPAM, TTC3, APOBR, PPP1R15A, EAPP, SF1, PHF5A, WDR75, RPN1, EHMT1, ORAI3, PPP1R18, TRAF3IP3, APAF1, EPC1, PANK2, STYXL1, IRAG1, PHKB, RHOG, TRAPPC10, S100A11, TBXAS1, TLE4, FRAT2, UBA1, PTK2, MOSPD2, RBSN, PPM1A, UBXN2B, SLC22A15, RIGI, TRIQK, ITGA6, OGT, METAP2, LRRK2, RSBN1, PACSIN2, BCLAF1, KAT6B, RBBP6, DLST, TCP11L2, FHIT, PIK3CA, KIAA2013, STK17A, ZBTB11, STAMBPL1, VCPKMT, PRKCQ, CDC42, NOSIP, PDIA6, CD96, CEP95, PSMB7, HBP1, DBT, FCRL1, C12orf57, MIER3, FCRL2, ZNF92, SIL1, WASF2, GOLGA8A, RICTOR, RAB1B, KPNA5, EMC1, RSRP1, MCOLN2, QRSL1, CCNT1, SREK1, CNOT4, CLEC2D, PLXNC1, RAB4B, MLEC, NGDN, ZNF202, ZNF317, ELF1, H1-3, UQCRQ, VDR, HELQ, TRPS1, RTN1, INTS6L, GPRASP1, METTL14, SFSWAP, TNIK, HS1BP3, MSL1, POLR1F, BEX2, GLRX, CCDC66, UBE2C, RAB7A, AHCTF1, CYREN, STEAP4, HINT1, TLR5, METTL8, KLF3, PDXK, METTL16, ENTPD4, DDB2, ZWINT, CLK1, ZMYM6, FPR2, SLC38A10, PAK1, PATJ, DPYSL2, PABPC1, NCF2, RGS14, RPN2, PPP1CB, PIGA, GTF3A, TC2N, MAP3K4, PDAP1, PTPN6, NIPSNAP1, TAF15, MPZL3, MGST2, CCDC18, LAIR1, AKT3, OPCML, EIF4E2, TSLIG3B, SRSF11, TP53INP1, HECA, NR4A3, SIN3A, MAP3K2, CDC5L, SASH1, CETN2, ATG7, G3BP2, TMEM165, SFT2D1, HCK, ARAP1, NDUFB3, GPR183, VPS26C, CEPT1, FNDC3B, ZNF318, CLPTM1L, TRA2B, PDIA4, SLAMF7, KDM3A, UQCC3, PNO1, MED17, KDM7A, SCAMP2, PDP1, MS4A7, MED1, MAN1C1, MBD4, FAM169A, KPNA4, LUZP1, RIMKLB, SRSF6, P2RY10, SMC3, PDE4DIP, HEATR1, CAPG, DMXL2, JUND, CREB3L2, MOB3A, ATOSA, DHX40, NAGA, CASP10, FAM117B, LONP2, BRI3, ATP10D, WASHC5, SYT11, FGL2, ATG14, BBX, VIPAS39, IFNAR1, DAXX, ZNF292, YTHDC2, MKLN1, TESPA1, NQO2, EYA3, ZEB1, DBR1, THEMIS, PTP4A1, SLC5A6, TENT4B, PASK, PTS, MED30, ABCA7, TIMM8B, PDE7A, KCNA3, FUS, MBNL1, POLR1C, PMAIP1, SAMHD1, ECPAS, RPS6KA1, AZI2, YTHDC1, MSMO1, TNFRSF17, IMPA2, NOD2, LMO7, EWSR1, TMEM220, ACBD6, LILRA3, PMVK, GFM1, CSF3R, TUT7, ATG16L1, PPP2R5C, ARF1, APBB1IP, SYK, SMC1A, CCNYL1, UXS1, CD44, CDC14B, C12orf75, SECTM1, CLINT1, PALLD, MOGS, ZBTB38, SERPINF1, GSN, ZNF430, IFITM3, CHIC1, JAML, CKLF, GGNBP2, PLPBP, TXNDC15, SLC17A9, RXRA, RBM25, PTAFR, LSG1, SYNE2, TMEM63A, CDR2, ORMDL2, ARHGAP9, MANEA, IL6ST, RAB30, GGTA1, KCNK6, TCF7L2, SUPV3L1, KDELR2, STOX2, MAP2K3, TOPORS, CLDN6, ZNF641, LILRA2, PIAS2, TBC1D4, H2AZ2, USPL1, PTPN4, CR1, CLC, TNFRSF1A, RBM18, NMT2, ASRGL1, SLC27A3, KCTD9, IVNS1ABP, BRD1, ABHD18, GCNT2, PILRA, CCNL1, LPP, SCML1, TIGD1, ARHGAP24, OCLN, UBASH3B, MICU1, PLPP5, CBLB, EIF4A2, TNKS2, CIDEB, SNRPN, GRAMD4, RTL8C, SORT1, MESD, DHX9, LRP10, CXCR1, GAA, TPI1, PPARGC1A, GADD45GIP1, IKBKE, CTBP2, ATP6V0D1, VNN2, CD53, NUFIP2, PRRG4, GNS, CORO1B, GALNT7, NDUFB6, CDK17, DDX47, ANPEP, PLCG2, KIAA0930, ANKLE2, GCNT1, WSB1, NR4A2, EFHD2, USB1, UBE2B, MAP3K1, MEX3C, DUSP10, THOC2, PPM1K, NLRP12, SLC16A7, FBXL5, NRIP1, CCNA2, SSR1, ZNF451, SPTLC2, TPPP3, PHKA2, GNAS, UHMK1, STRAP, PRKCD, PPCDC, EPB42, BPGM, ARHGEF7, GPS1, CNOT6L, UVSSA, RBM8A, TRIM13, JPT1, CXorf65, CLEC4E, RBM34, DAGLB, WTAP, PPIG, RBM4, YWHAE, SNX27, CD38, PNISR, ARPC1B, C9orf72, APBA2, LRP1, MAP2K7, PDXDC1, MED6, FBXL17, CD8B, ITPKB, RLIG1, CEBPZ, FLT3LG, GCA, SFI1, CLMN, KLHL24, HMGB1, MATR3, VIRMA, CD59, STAT3, TSLIG2, KCNJ15, SEC24D, STAP1, PCBP2, COX15, HNRNPH1, USF3, RCBTB2, DFFA, RCAN3, FGD4, SGCD, PITPNA, HSPA6, USP36, MYDGF, MED23, STK4, RBM26, CYFIP1, SFXN3, TMEM80, PYCARD, SVIP, SIGLEC7, JAK1, TRAT1, ARAP3, ATXN7, UEVLD, TAF4, FAM20B, EMSY, GRN, EEFSEC, TMEM263, CAPNS1, PTPN2, HNRNPA1, STMN3, SMCO4, DBF4, FAM162A, B4GALT1, AFF4, SNCA, STAM2, ZNF395, PADI2, APOBEC3B, SPG7, BANK1, PPID, HK3, DIS3, FHL1, RBM39, NAA25, C11orf58, ATP6V1B2, NDFIP2, LYL1, PNOC, POLR3E, TNKS, ZNF22, RNMT, NEDD1, TOR1A, FKBP15, WNK2, ZNF12, DYNC1LI2, ADIPOR2, EZR, HLA-DQA1, DNTTIP2, INPP5B, NUMA1, MAP2K4, ARF3, PRDX1, CD36, TNFRSF25, KLF6, LYST, SRSF7, NIBAN3, SECISBP2L, CLK4, CNST, CWF19L2, PABIR3, CD69, BEX4, ZCCHC10, CTNNB1, TMED5, ITPR1, NPL, CHORDC1, DNAH1, SLC6A6, CENPW, UNK, RBP1, ASXL1, PRRC2A, PNN, TUBB6, SUSD1, CD3D, CD300A, FNBP4, TNFSF13, CD28, PIP4P1, TIPARP, PSMD14, SH3BP2, CSTB, RALGAPA1, LILRA6, CORO1A, RUNX1, B3GNT7, RAB27A, CAPZB, ATP6V0A1, PSEN1, PLA2G12A, RSL24D1, UBR2, BAG4, P2RX4, RRM2, DYRK2, MAML2, SLC11A2, NUP54, IRF2, FAR2, MFSD12, CHST15, UBE3A, SLC11A1, SYNCRIP, MBOAT7, TMEM218, PCID2, KIAA0513, SIRPB1, CX3CR1, DENND11, SELPLG, AQP3, MBOAT1, VRK3, PRKACB, RAB8A, NCF4, PUDP, GKAP1, TIMP2, ZNF277, LST1, PPP1R16B, CALML4, PECAM1, HIPK1, PRCP, TMEM243, ARMH1, GOPC, TOMM20, NT5E, CARHSP1, UBXN7, TFEB, GEMIN7, AMD1, MGST3, IFNGR2, KIR2DL2, LY9, TAGAP, CSNK1A1, EAF2, OSBPL11, DUSP18, NUFIP1, LINS1, GATA3, KDM6A, ACTR3, MLH3, USP12, PRAM1, AURKAIP1, POU2F2, AHCYL1, RNF149, SAR1A, OGDH, FYTTD1, RAB3IP, FAM76B, RUNX3, TNPO1, SEPSECS, REEP4, MS4A1, FBXO28, RNF135, TNFAIP2, TRA, FOXO1, NAIP, STAT4, MSRB1, HECTD1, ACO2, ECD, MPHOSPH9, CCPG1, NUDT16, DNAJB14, CASP1, ATP1B1, FGD2, GGH, ERLEC1, HNRNPL, ANKZF1, P4HB, NUP58, ZBTB21, ARID2, SINHCAF, RYK, APEH, USP48, NOL7, SLAMF1, MED14, CREBRF, HNRNPM, HK1, RAB10, TMEM176A, TM9SF3, CIRSR, KCNJ2, JMY, MEGF9, AP1G1, RAB5A, ATP6AP1, ENDOD1, ATRX, DHRS9, CFAP36, PHC3, RAB5B, CHD1, SHMT2, SPTSSA, ATP1B3, TTC32, LILRB1, FRAT1, DUSP4, NUCB2, BBIP1, PSIP1, ZNF101, AP3S2, URI1, NAGK, RALBP1, AQP9, MRPL51, TYMP, UFL1, TMEFF2, RBM38, ADA2, TPP2, RPS6KB1, CAVIN2, NAAA, MCCC2, ADCY7, UBTD2, ANKRD44, GPR18, UROS, KPNA3, FAM193A, TENT5C, EML4, CYCS, TRPM7, CFAP20, TBCE, RAPGEF6, GK, MTF2, PSME4, ZFP90, OS9, UBE2G2, PRP4K, SGTB, PTPRJ, TMEM170A, SERPINB1, RHOH, PRKACA, BCL11B, CREBZF, ENOSF1, NGRN, HELB, PHF20L1, DGKA, ISCA1, GP1BB, RHBDD1, SIRPB2, NKTR, INKA2, CRELD2, IFI30, TMEM208, ITGB3BP, POLR1D, SEMA4A, CDC42SE2, ZNF512B, ITM2A, UBE2D3, DDX3X, CD58, STAT5B, E4F1, KLRB1, PRDX3, TSPYL2, ZNF655, ABHD2, HPCAL1, RGS1, AGPS, DHX30, CHURC1, MORF4L2, HP1BP3, CHCHD1, ARSD, PCYOX1L, HSP90B1, OSTM1, SFPQ, RNF24, KLF9, TM9SF1, ATF2, GNB5, FOXP1, QPCT, TRMT13, ACLY, AGTRAP, AKR1A1, CSF2RB, IFITM2, POU2AF1, FAM133B, RPS27, HSF2, APOOL, SNX1, EIF1, ZFX, FPGT, ASGR2, NAE1, TSC22D3, MNDA, UBE3C, RUFY3, UBE2J1, TAF4B, ENTPD1, NAP1L5, SUGP2, ERICH1, CLASP1, GPBAR1, NADK, SSB, PURB, MPHOSPH8, TRAF5, IFNLR1, IQGAP1, RFX7, BOD1, PPIA, MORN1, JUP, DIS3L2, RAB8B, GNE, CLTA, IDH1, PIK3R1, ATAD2B, CPPED1, ELP2, ITGAX, SMIM19, GALNT3, TRIB2, DRAM1, LARP4B, ARIH1, LILRA1, CLDND1, SEPTIN6, SSBP2, CREB5, PRMT5, RPS27L, ZBTB10, CUL4B, SYS1, SRSF3, ATP9B, GAPT, IVD, HDAC5, CHD2, LUC7L2, ATP2B1, TBC1D15, PRPF3, SLC35B1, LAT2, TGIF1, SPTBN1, PPP1R11, SLC25A36, RNF138, TRIM14, ATF6B, RRAGD, DGAT2, MILR1, KRR1, KCNE3, GALNT2, SEC11C, MSRB2, WBP1L, ZBTB25, CHERP, DCK, CAMSAP1, LEF1, CYLD, PPP1R2, SKAP2, STX3, SRSF5, ATF7IP2, PDE4D, RPL37, SLC4A7, CEP68, SLC71A1, TET2, ST8SIA4, CYB5R3, PPP2CB, NEK9, ZFR, RANBP2, OCIAD2, NICOL1, TWF1, CAMK2G, M6PR, NSFL1C, SPOCK2, ITK, ATXN2L, NOL11, DENR, MED21, ZSWIM9, ARPP19, ATG13, ZNF274, DOCK9, SOS2, ILK, CD3G, CSF1R, BTK, AFF3, ATP11B, COX11, CTSD, LRRFIP1, DCUN1D1, APH1B, WDFY3, IL10RB, TSPYL1, RORA, APTX, CTNNA1, SRPK1, SLFN12, LILRB2, SEC23IP, CARD8, CNIH4, PRORP, DCAF16, MAPKAPK3, MANF, ANKRD12, NR1D2, UTP4, SFXN1, CCDC50, PCGF6, PTCD3, ADTRP, CD6, PEPD, ATP6V1A, ARL4C, CAV1, SPTY2D1, SMCR8, NME6, TYMS, SLC25A11, N4BP2, VAV1, RGPD5, RNF31, WDR89, TMEM107, SLC38A1, FAM120AOS, INPP5D, VPS35, EPG5, YPEL5, RALGAPB, SLC7A6, SLC44A1, TMEM106B, RBM14, RSRC2, CTC1, HDLBP, CSK, HGD, MGAT4A, DGLUCY, ZBTB35, DAPK1, ASCC3, CSRNP1, PRELID1, HMBS, GLT1D1, SERPINA1, DNAJB1, CDK12, SSBP1, C1orf162, ADPRM, FLOT1, PRKAR1A, CCAR1, PHACTR2, ZNF814, SH2D1A, ZNF507, MAN1A1, HAL, CDC42SE1, ZNF136, RIF1, MTMR14, DDHD1, SETD2, CAP1, PVALB, HNRNPAB, PRRC2C, CFD, SNRK, COA3, CRLS1, HYCC1, RPRD1B, LAMP2, CD93, CCR5, RC3H2, RBM47, FGD3, CCND2, ZMYM5, SLC8A1, SBNO2, ANKRD36, GRAMD1B, ASH2L, SMG1, DUSP11, OXNAD1, GON4L, METTL3, PHF3, ZNF143, ZNF195, JAGN1, P2RY13, ZMYM2, ZSWIM6, SEC23B, TM2D3, APLP2, SCAF4, KLF12, IGF1R, PIK3IP1, SNRNP25, SNX9, TMT1A, PIK3AP1, PPM1L, SH3YL1, MAPK1, RAB11FIP2, KDELR1, MSI2, MPEG1, CTLA4, ZNF124, HNRNPD, SLC30A1, RBM19, ZC3H11A, MDM4, DDX24, ANK3, JUN, USP16, SUMO1, SRPRA, UBE2R2, IGL, SULT1A1, NFIB, TUBB1, STT3B, DHX36, ESCO1, DNAJC2, PLXDC1, BEST1, SLC12A6, KIAA1143, KBTBD8, TMEM258, ITPK1, RIPOR2, LCOR, BLK, CAMK4, HYOU1, USP47, UGGT1
